Source: Rummagene, which extracts columns of genes from supplementary tables. Genes are given as human symbols even where the study used another organism, and not in the table's order.

Genes (6): C2, C3, C4A, C5, C6, C7
Column: SC-OLF-D6SC07008F-s001.pdf-5-Unnamed_0

Paper: PMC13760843
